Source: Rummagene, which extracts columns of genes from supplementary tables. Genes are given as human symbols even where the study used another organism, and not in the table's order.

Genes (5): DAB2, TAFA5, PRLHR, TFF1, BACH1
Column: ijbsv12p0314.nxml--Gene_s
Caption: Table **2**  GWAS significant pancreatic cancer susceptibility loci discovered in ChinaPC GWASBACH1TFF1PRLHRFAM19A5DAB2

Paper: PMC4753160
